Paper: PMC13621623
Gene lists read by software from the paper's tables and supplementary files (Rummagene). Names were converted to human gene symbols, whatever the organism studied; row order is not kept.

Column: 40035_2026_584_MOESM1_ESM.pdf-0-Gene
Genes (40): ATXN7 AIFM1 ABCA2 DNAJC19 CACNA1G COA7 ATXN3 ANO10 CYP7B1 CCDC88C ELOVL5 ATCAY DNMT1 ELOVL4 DOCK3 MT-ATP6 CAPN1 ATN1 ATM CACNA2D2 COX20 ATXN1 DAB1 CYP27A1 ABHD12 ABCB7 BEAN1 CA8 APTX EBF3 COG5 DARS2 ATXN2 AFG3L2 BRAT1 CLCN2 CWF19L1 CACNA1A ATXN10 BCKDHB

Column: 40035_2026_584_MOESM1_ESM.pdf-1-Gene
Genes (44): KCNA2 FXN POLR3A NOP56 GRN OPHN1 POLR3B GDAP2 SCYL1 RUBCN OTC KCND3 SAMD9L KIF1C MTPAP NFASC POLG KCNC3 PRKCG GOSR2 RFC1 GRID2 MRE11 L2HGDH PMPCA PNPLA6 GJC2 FGF14 NUS1 PUM1 PLP1 SACS PPP2R2B PDYN RNF216 GRM1 PIBF1 RNF168 PEX10 GBA2 LMNB1 ITPR1 PNKP KCNJ10

Column: 40035_2026_584_MOESM1_ESM.pdf-2-Gene
Genes (30): VAMP1 TUBB2A TANGO2 TWNK TTPA VLDLR TTBK2 TMEM216 TDP2 SQSTM1 SNAP25 SNX14 UCHL1 SETX TBC1D23 XRCC1 TBP SPTBN2 SIL1 TMEM240 VPS13D SYNE1 STUB1 SLC33A1 TPP1 WDR81 SPG7 SLC9A1 TSEN54 TGM6

Column: 40035_2026_584_MOESM1_ESM.pdf-3-Locus
Genes (5): ATXN10 NOP56 FGF14 RFC1 ATXN8

Column: 40035_2026_584_MOESM1_ESM.pdf-4-Locus
Genes (6): DAB1 THAP11 RFC1 BEAN1 ZFHX3 FXN

Column: 40035_2026_584_MOESM1_ESM.pdf-6-Unnamed_0
Genes (31): SACS ADPRS ATXN7 SYNE1 NOP56 COQ8A TMEM240 APTX ATXN1 TTPA ATM RFC1 AFG3L2 SPG7 ATXN8 PPP2R2B ITPR1 PRKCG SETX SPTBN2 ATN1 COX20 STUB1 ATXN10 TBP ATXN2 KCNC3 ANO10 ATXN3 KCND3 CACNA1A

Column: 40035_2026_584_MOESM1_ESM.pdf-7-Unnamed_0
Genes (9): CWF19L1 GDAP2 MRE11 PMPCA KIF1C POLG CACNA1G VPS13D POLR3A

Column: 40035_2026_584_MOESM1_ESM.pdf-9-Categories
Genes (5): ATXN2 NOP56 PPP2R2B ATXN1 ATXN3

Column: 40035_2026_584_MOESM1_ESM.pdf-10-Unnamed_6
Genes (13): SYNE1 APTX SACS KCND3 TMEM240 SPG7 SETX STUB1 ATM TTPA KCNC3 CACNA1A PRKCG

Column: 40035_2026_584_MOESM1_ESM.pdf-11-Unnamed_6
Genes (13): ITPR1 CACNA1G STUB1 KCND3 CACNA1A SYNE1 POLR3A AFG3L2 PRKCG SETX RFC1 KCNC3 SPG7

Column: 40035_2026_584_MOESM1_ESM.pdf-12-Unnamed_6
Genes (13): SYNE1 KCNC3 SPG7 MT-ATP6 SETX ATM STUB1 ITPR1 SACS CACNA1A PMPCA AFG3L2 TMEM240

Column: 40035_2026_584_MOESM1_ESM.pdf-13-Unnamed_6
Genes (9): POLG SACS STUB1 SETX CWF19L1 SYNE1 ADPRS PRKCG SPTBN2

Column: 40035_2026_584_MOESM1_ESM.pdf-14-Unnamed_0
Genes (27): PDYN ATXN7 NOP56 KCNC3 CCDC88C PPP2R2B ELOVL4 AFG3L2 ATXN1 PRKCG FGF14 ELOVL5 ATXN10 ATXN2 ITPR1 SPTBN2 ATN1 ATXN8 TTBK2 CACNA1G TMEM240 BEAN1 TBP ATXN3 CACNA1A KCND3 TGM6

Column: 40035_2026_584_MOESM1_ESM.pdf-15-Unnamed_0
Genes (36): SPTBN2 SETX APTX ATXN1 ITPR1 POLG TMEM240 SPG7 PRKCG ATXN10 ATXN8 SYNE1 CACNA1G ANO10 TTBK2 KCND3 ATN1 CYP7B1 TTPA PPP2R2B ATXN2 STUB1 AFG3L2 TGM6 ATM CCDC88C POLR3A COQ8A ATXN7 ADPRS SACS CACNA1A ATXN3 TBP KCNC3 COX20
